Paper: PMC9526814
Gene lists read by software from the paper's tables and supplementary files (Rummagene). Names were converted to human gene symbols, whatever the organism studied; row order is not kept.

Column: 42485_2022_92_MOESM2_ESM.xlsx-Sheet_1-Unnamed_1
Caption: Supplementary file2 (XLSX 38 KB)
Genes (24): CSPG4, AMBP, PRG2, DCN, CD74, ACAN, SDC4, SDC1, COL15A1, PGRMC1, COL5A3, SPP1, MXRA5, VCAN, LAMA4, CCBE1, SRPX, TNC, NRP1, NPW, PLXDC1, RARRES1, DCD, CD44
